Paper: PMC2628614
Source: Rummagene, which extracts columns of genes from supplementary tables. Genes are given as human symbols even where the study used another organism, and not in the table's order.

Column: 403.nxml--Unnamed_0
Caption: RT-PCR amplification were performed as described previously (28) using the primer sequences shown in **Table 1**  SST and SSTR1–5 mRNA expression in control and Sst−/− isletsSSTSSTR1SSTR2SSTR3SSTR4SSTR5
Genes (6): SST SSTR5 SSTR1 SSTR3 SSTR4 SSTR2
